Paper: PMC7299312 (part 3 of 4)
Source: Rummagene, which extracts columns of genes from supplementary tables. Genes are given as human symbols even where the study used another organism, and not in the table's order.

Column: pgen.1008601.s013.xlsx-NUP_UP_all_treatments-Unnamed_11
Genes (43): ALOX5AP ATL1 ATP2B4 B4GALT5 BMAL1 CHST7 CILP COL24A1 CPPED1 DDHD1 DNER EMP3 FAT4 GNA13 HSPA2 IL1R2 ITGB1BP1 KIF5A LARGE1 LEFTY2 LGALS9C LRRFIP1 MYADM MYL9 MYO1E NKAIN1 NLN OSTM1 PAWR PDLIM1 PDPN PPFIA1 PPFIBP1 PPP1R3B RAPH1 SESN1 SLC66A3 SRD5A3 TAP1 TBC1D1 TCEAL4 TLE2 TTPAL

Column: pgen.1008601.s013.xlsx-NUP_UP_all_treatments-Unnamed_12
Genes (50): ADAMTSL4 ANG ANPEP ANTXR2 APCDD1 BABAM2 BASP1 BNIP3 CAB39L CD276 CD59 CEP15 CFD CISH COLGALT1 CREB3L2 DIAPH2 EBF1 ENDOD1 ERO1A FBXL3 GADD45G GK5 HIPK3 IGSF10 KATNAL1 MORF4L2 MSN MT2A P4HA3 PCBD1 PDE8A PLBD2 PRDX4 PRXL2A RAI2 SGCB SGPL1 SLC31A2 SNX24 SPTBN1 STK38L TEX2 TIMP4 TRAK2 TSPAN13 TSPO VAT1 WDR1 WIPI1

Column: pgen.1008601.s013.xlsx-NUP_Down_All_treatments-Unnamed_1
Genes (22): ADGRL2 APCDD1 C8orf34 CALB2 CCN2 ENTPD1 FLT1 GRIA1 IL7 ITGBL1 KITLG LAMA2 NCAM1 NUAK1 PID1 RASL11A RCAN2 SERPINE1 SOX6 TGFB2 THBS1 TNFSF18

Column: pgen.1008601.s013.xlsx-NUP_Down_All_treatments-Unnamed_4
Genes (10): ANGPT1 ARHGAP18 ATP2B1 CASP1 FMO2 GAB1 IQGAP2 LYPD1 MYLK THRB

Column: pgen.1008601.s013.xlsx-NUP_Down_All_treatments-Unnamed_5
Genes (31): AASS ABCA9 CCL2 CD200 CHODL CSRNP3 DUSP6 EDNRA ETV1 F2RL2 FMO4 FRY FZD7 GBP2 GBP4 IL6 LMO7 MEST MGAT5 MOXD1 NCKAP5 NDNF PTCHD4 PTN RASGRF2 RGS4 RGS5 SERTAD4 SLC14A1 SULF1 SVEP1

Column: pgen.1008601.s013.xlsx-NUP_Down_All_treatments-Unnamed_6
Genes (49): ACKR4 AMIGO2 ARHGAP29 ATP8B1 ATXN7L1 BDNF C4B CCDC14 CCDC80 CD34 CXCL12 DACH1 ENC1 FHOD3 FJX1 GABRE GUCY1B1 HPSE2 ITGA6 KRT19 LAMA4 MMP16 MXRA5 MYO1B NCAM2 NLGN1 PDE5A PGRMC1 PLCB1 PLEKHG1 PLPP1 PPP1R3C PTPRD PTPRK RARRES2 RASSF2 RIPOR2 ROBO2 SFRP1 SMAD3 SNRK STIM2 SYTL5 TENT5C TGFBI TMEM130 TNFRSF19 TRERF1 TRIM22

Column: pgen.1008601.s013.xlsx-NUP_Down_All_treatments-Unnamed_7
Genes (53): AADAT ARHGAP28 ARL15 BDKRB2 BEX2 BTN3A3 CA11 CACNA1C CCND1 CHST1 CRABP2 DNMBP EPAS1 EPB41L2 FAM135A FAM171B FHL2 FIGN FRMD6 GLT8D2 GSTM4 HEG1 HMGCS1 IFIT2 IL17RD KRT18 LIMCH1 MCM7 MCTP1 MFAP4 NARS2 OXR1 PIP4K2A PRKCA PSIP1 PYROXD2 RPL15 RSPO3 SACS SIPA1L1 SMAD1 SNRPN TBL1XR1 TCN2 TFAP2A TGFB3 TRANK1 TSHZ1 TSPYL2 VPS37A WEE1 WLS ZNF462

Column: pgen.1008601.s013.xlsx-NUP_Down_All_treatments-Unnamed_8
Genes (50): AJUBA APOL1 ARHGAP26 COL12A1 DRAM1 EFNB2 ESR1 ETV5 FABP3 FMN2 FUT8 GALNT5 GDF15 GPR39 GREM1 GREM2 HYCC1 KRTAP1-5 LDB2 LIMA1 LOXL4 PCDH18 PEAK1 PELI1 PIK3R3 PLK2 PRRX1 RECK ROR1 SATB1 SDC4 SGIP1 SLC25A37 SMARCA2 SSX2IP SYDE2 SYPL2 TANC1 TCF4 TENM4 TMEM26 TNXB TRIB2 TYMS UBA7 UGCG ZMAT3 ZNF436 ZNF483 ZNF711

Column: pgen.1008601.s013.xlsx-Endo_I_UP_all_treatments-Unnamed_1
Genes (32): ACER3 ADAMTS19 ADAMTS9 AFAP1L2 ANOS1 ARL4C ASCC3 BMERB1 BMP2 CADM1 CD34 CPXM1 CPZ CTSD FABP3 GUCY1B1 IL17RB ISOC1 JMY KLF4 LOXL4 MOSPD1 NEFM OSBPL3 PAPSS2 PLTP SEMA6A SLC47A1 SNCAIP TMEM120B TNXB ZNF704

Column: pgen.1008601.s013.xlsx-Endo_I_UP_all_treatments-Unnamed_3
Genes (30): ASPN CCBE1 CD68 CDH4 CDKL1 EEIG1 GREB1 GUCY1A2 INPP4B IRS1 LCP1 LIN7A MYLIP NPC1 NRG1 OSR2 PGR PLIN2 PLPP3 PRICKLE2 PRLR PXK RAB31 SELENOP SLC35F6 SNCA SOD2 TMOD1 TSKU ULK4

Column: pgen.1008601.s013.xlsx-Endo_I_UP_all_treatments-Unnamed_5
Genes (9): ABI3BP CORIN CPM DEPP1 EFEMP1 ITGBL1 SPARCL1 TLR4 UST

Column: pgen.1008601.s013.xlsx-Endo_I_UP_all_treatments-Unnamed_6
Genes (45): ABCC9 ACSL1 APCDD1 APOD CERS6 CFH CRISPLD2 CRYAB DKK1 DPP4 ECM2 ENPP1 EPS8 FBXO32 FKBP5 GALNT15 GPRC5B GPX3 GRIA1 IMPA2 IRS2 KLF6 MAOB MEDAG MGST1 MMD MME MYOCD NFIL3 NLGN4X PIK3R1 PLXNC1 PMP22 PTGER2 PWWP3B RASL11A RORB SLC40A1 SLC7A8 SORBS1 SPSB1 STMN2 TCEAL4 THSD7A YBX3

Column: pgen.1008601.s013.xlsx-Endo_I_UP_all_treatments-Unnamed_7
Genes (42): ABHD5 ABLIM3 ADAMTS1 ADRA2C AHNAK2 ANTXR2 ARHGAP20 AVPR1A BTBD3 C1orf21 CADPS2 CCDC102B CXCR4 DIAPH2 DPT ELMO1 ENDOD1 ETS2 FOXO1 GLUL HAND2 INSR LAMA3 LHFPL6 LPAR1 LY75-CD302 MITF MOB3B NID1 PCBP3 PEMT PPP1CB PRUNE2 RETREG1 SESTD1 SH3PXD2B SLC12A2 SPTSSA SRPX TMEM37 TXNIP ZBTB16

Column: pgen.1008601.s013.xlsx-Endo_I_UP_all_treatments-Unnamed_8
Genes (42): ADAMTS2 ANG ARRDC4 ASAH1 CD109 CD151 CEP15 CNTN3 EVA1C FBLN2 GCNT1 HOMER1 HSD17B11 HSPA2 ITGB1BP1 ITPR1 LAMA2 LAMB1 LMCD1 MAP3K4 MBNL2 MFGE8 MGP OLFML2B OSTM1 OTULINL PARM1 POLR1F PPP1R14A PPP1R3B RAP1B RAP2A RGS9 RPS6KA2 RSPO1 SLC29A1 SLC66A3 ST6GALNAC2 SYTL4 THBD TSC22D3 ZEB1

Column: pgen.1008601.s013.xlsx-Endo_I_Down_all_treatments-Unnamed_1
Genes (6): ADGRL2 FLT1 FZD7 NCAM1 NUAK1 SERPINE1

Column: pgen.1008601.s013.xlsx-Endo_I_Down_all_treatments-Unnamed_2
Genes (10): CCL2 EDNRA FRY LMO7 MEST RGS4 RGS5 SERTAD4 SLC14A1 TNFSF4

Column: pgen.1008601.s013.xlsx-Endo_I_Down_all_treatments-Unnamed_4
Genes (36): AASS ARHGAP18 ATP2B1 C8orf34 CCDC14 CCDC80 CD34 DACH1 DUSP6 EDN1 ENC1 FHOD3 GALNT5 GBP2 GLT8D2 HMCN1 HPSE2 KRT18 LAMA4 LIMCH1 LOXL4 MOXD1 MXRA5 MYO1B PGRMC1 PIK3R3 PLEKHG1 PLK2 PTPRD RARRES2 RASGRF2 ROBO2 STARD13 SULF1 TYMS UGCG

Column: pgen.1008601.s013.xlsx-Endo_I_Down_all_treatments-Unnamed_5
Genes (35): ACKR4 AMIGO2 ARHGAP29 ATP8B1 CD200 CSRNP3 ETV1 F2RL2 FJX1 GABRE GBP4 GPR39 HTR1D IGFBP5 IL6 KRT17 KRT19 KRTAP1-5 LRRC17 LYPD1 MGAT5 NCAM2 NCKAP5 PLCH1 PPP1R3C PTCHD4 PTN RASSF2 RCAN2 SFRP1 SYTL5 TENT5C TGFBI TMEM130 TNFRSF19

Column: pgen.1008601.s013.xlsx-Endo_IV_UP_all_treatments-Unnamed_1
Genes (32): ADAMTS19 ADAMTS9 AFAP1L2 AFF3 AR ASCC3 BMERB1 BMP2 CCDC74A CDH4 CXCL12 FMN1 GREB1L GUCY1A2 GUCY1B1 HOXD10 IFITM1 IL17RB INPP4B ISOC1 JMY LONRF2 MRGPRF MX1 NEFM OSBPL3 PAPSS2 SNCAIP TFRC TMEM120B TNXB ZNF704

Column: pgen.1008601.s013.xlsx-Endo_IV_UP_all_treatments-Unnamed_3
Genes (33): ACER3 ACSL1 ASPN CPXM1 CPZ EEIG1 GABRE GREB1 KLF4 KRT19 LAMA3 LCP1 LIN7A LOXL4 MAF MBNL2 MITF MYLIP NRG1 OSR2 PGR PRICKLE2 PXK RAB31 SDK1 SELENOP SEMA6A SLC35F6 SLC40A1 SNCA ST6GALNAC2 TMOD1 TSKU

Column: pgen.1008601.s013.xlsx-Endo_IV_UP_all_treatments-Unnamed_4
Genes (5): IGF1 IL1R1 MGP PRLR SPARCL1

Column: pgen.1008601.s013.xlsx-Endo_IV_UP_all_treatments-Unnamed_6
Genes (41): AASS ARHGAP18 ATP2B1 C8orf34 CCDC14 CCDC80 CD34 DACH1 DUSP6 EDN1 EDNRA ENC1 FHOD3 FJX1 GALNT5 GBP2 GLT8D2 HMCN1 HPSE2 HTR1D KRT17 KRT18 KRTAP1-5 LAMA4 LIMCH1 MOXD1 MXRA5 MYO1B PGRMC1 PIK3R3 PLCH1 PLEKHG1 PLK2 PTN PTPRD RARRES2 RASGRF2 STARD13 SULF1 TYMS UGCG

Column: pgen.1008601.s013.xlsx-Endo_IV_UP_all_treatments-Unnamed_7
Genes (39): ACKR4 AMIGO2 ARHGAP29 ATP8B1 CCL2 CD200 CSRNP3 ENPP1 ETV1 F2RL2 FRY GBP4 GPR39 IGFBP5 IL6 LMO7 LRRC17 LYPD1 MEST MGAT5 NCAM2 NCKAP5 PPP1R3C PTCHD4 RASSF2 RCAN2 RGS4 RGS5 ROBO2 SERTAD4 SFRP1 SLC14A1 SYTL5 TENT5C TGFBI TMEM130 TNFRSF19 TNFSF18 TNFSF4

Column: pgen.1008601.s013.xlsx-Endo_IV_UP_all_treatments-Unnamed_8
Genes (40): ABCC9 ADAMTS1 APCDD1 C1orf21 CD68 CERS6 CORIN CPM CRISPLD2 DKK1 DPT EFEMP1 FBXO32 FKBP5 GPRC5B GRIA1 HAND2 IMPA2 INSR IRS2 LPAR1 MAOB MATN2 MEDAG MYOCD NFIL3 NLGN4X PLXNC1 PMP22 PRUNE2 PWWP3B RORB SESTD1 SLC7A8 SOD2 STMN2 THSD7A ULK4 UST ZBTB16

Column: pgen.1008601.s013.xlsx-Endo_IV_UP_all_treatments-Unnamed_9
Genes (40): ABHD5 ADAMTS5 AHNAK2 ANTXR2 APOD CHSY3 CRYAB DPP4 DSEL EPS8 EVA1C FBLN2 FOXO1 ITPR1 KLF6 LAMA2 LRIG1 LY75-CD302 MCC MGST1 MOB3B NID1 OLFML2B PIK3R1 PLCL1 PLIN2 PLPP3 POLR1F PPP1CB PPP1R3B PTGER2 RETREG1 RGS9 SORBS1 SPSB1 SPTSSA SULF2 SYT1 TIMP3 TMEM37

Column: pgen.1008601.s013.xlsx-Endo_IV_UP_all_treatments-Unnamed_10
Genes (38): ABLIM1 ADAMTS2 ADRA2C ALOX5AP ANG ARHGAP20 ARRDC4 AVPR1A CD109 CDKL1 ELMO1 EMP2 GLUL HIPK3 HOMER1 KIAA1217 LPL MAP3K4 MFGE8 NPC1 OSGIN2 PCBP3 PEMT PGM2L1 PID1 PPP1R14A PRDX4 PRXL2A RASL11A RNF19A SAMHD1 SLC29A1 SRPX STARD5 SYTL4 THBD TPST1 TXNIP

Column: pgen.1008601.s013.xlsx-Endo_IV_UP_all_treatments-Unnamed_11
Genes (40): AKAP13 ATP2B4 C1QTNF6 CACNB2 CADPS2 CCBE1 CCDC102B CNTN3 CTSL CXCR4 ECM2 EFHD1 ENDOD1 FBLN1 GAB2 GPX3 HSPA2 IGFBP1 IGSF10 INPP5A IQCK ITGBL1 JAK2 KALRN KCNK6 LAMB1 LHFPL6 LIPA LMCD1 RHOU RNF144A RNF182 RPS6KA2 SERPINF1 SH3PXD2B SLC12A2 SLC66A3 TCEAL1 TRPC4 TSC22D3

Column: pgen.1008601.s013.xlsx-Endo_IV_UP_all_treatments-Unnamed_12
Genes (40): ARSB B3GNT5 B4GALT5 BMAL1 BTBD3 CD151 CHST7 DERL1 EBF1 EMP3 ETS2 FERMT2 FST GALNT15 HSD17B11 ID4 ITGB1BP1 LONRF1 LRPAP1 MAP1B MCUR1 MDFIC MME MTR NNMT NR1D1 PDGFRA PXYLP1 RAP1B RHOB ROR2 RSPO1 SAT1 SFMBT2 TGFBR2 TGFBR3 TMBIM1 UGP2 VGLL3 ZDHHC7

Column: pgen.1008601.s013.xlsx-Endo_IV_UP_all_treatments-Unnamed_13
Genes (41): ABLIM3 AP1S2 ARHGAP42 C1R CEBPD CEP126 CHCHD7 CHPT1 DAPK1 DISP1 DMAC2L DUSP22 DUSP3 EMILIN2 FOSL2 GSR HS3ST3B1 IFNGR1 IGF1R IGFBP3 JAM3 MAP3K5 MFSD6 NFE2L1 NIPAL2 PAPPA PDCD4 PDPN PLD1 PRKAB2 RAP2A RBP1 SDC2 SRD5A3 TMEM64 TWIST1 UBASH3B WT1 XYLT1 YBX3 ZNF438

Column: pgen.1008601.s013.xlsx-Endo_IV_UP_all_treatments-Unnamed_14
Genes (16): ARHGAP28 ASAH1 BASP1 CTSB ENOX2 F10 GHR GLB1 GRN MRPS28 MYADM ORMDL2 PDE7B RASAL2 TCEAL6 TMEM14A

Column: pgen.1008601.s013.xlsx-Endo_IV_Down_all_treatments-Unnamed_1
Genes (9): CENPN DKK1 FLT1 FMO2 ITGBL1 NCAM1 S100A10 SERPINE1 TGFB2

Column: pgen.1008601.s013.xlsx-Endo_IV_Down_all_treatments-Unnamed_3
Genes (31): ACKR4 ATP2B1 CALB2 CCL2 CENPK DUSP6 EDNRA F2RL2 FRY GBP4 HTR1D IGFBP5 IL6 KCNH1 LMO7 LRRC17 MEST NAV3 NUAK1 PTN RASSF2 RGMB RGS4 RGS5 SERTAD4 SLC14A1 SLC20A1 TNFSF18 TNFSF4 TYMS UBE2C

Column: pgen.1008601.s013.xlsx-Endo_IV_Down_all_treatments-Unnamed_4
Genes (34): CCN2 CFAP44 CUL4B DENND2A DLC1 DNMBP FIGN GBP2 GDF15 GREM1 HMGA2 IER3 ITGA3 KRT8 LIMA1 MCM7 MOXD1 NQO1 PIK3R3 PLCB1 PRICKLE1 PTCHD4 RAI14 RCAN2 SATB1 SLC7A11 SOX6 STC1 STRA6 TSPYL2 VEGFA WWC2 ZMAT3 ZNF483

Column: pgen.1008601.s013.xlsx-Endo_IV_Down_all_treatments-Unnamed_5
Genes (35): ABCA9 AJUBA ALDH1B1 BTN3A3 CCDC14 CHODL CSRNP3 DACH1 DOCK9 ETV4 FRMD6 GLT8D2 KRT18 LIMCH1 LTBP2 MMP16 PELI1 PGM5 PGRMC1 PLEKHG1 PTPRK PYROXD2 SGIP1 SIPA1L1 SMAD3 SMURF2 STARD13 TCF4 TFAP2A TMEM130 TNFSF15 TRIB2 UGCG WEE1 ZNF711

Column: pgen.1008601.s013.xlsx-Endo_IV_Down_all_treatments-Unnamed_6
Genes (34): ARHGAP18 ARHGAP29 ATP8B1 C1QTNF7 CASP1 CCND1 CD200 CPA4 EDN1 FHOD3 FRMD4A FZD7 GABRE GALNT5 GPR39 HMCN1 KRTAP1-5 LOXL4 LYPD1 MAP3K7CL MCTP1 MGAT5 MSI2 MYO1B NCAM2 PDE10A PLCH1 RARRES2 ROBO2 SULF1 SYTL5 TENT5C TNFRSF19 TRIM22

Column: pgen.1008601.s013.xlsx-Endo_IV_Down_all_treatments-Unnamed_7
Genes (15): AMIGO2 ENC1 ETV1 ETV5 FJX1 KCNA3 KRT19 MXRA5 NCKAP5 PLK2 PPP1R3C RASGRF2 SFRP1 TENM4 TGFBI

Column: pgen.1008601.s013.xlsx-Up__E2__NUP_EndoI_Endo_IV-Unnamed_1
Genes (28): ABCG2 ACTC1 AHNAK2 C17orf58 CRISPLD2 DIAPH3 EPHA5 FBLN2 FBXO32 FOSL2 IFI6 MCC MFSD6 NR4A2 OLFML2B PMP22 PPM1K RETREG1 RHOF ROR2 RSPO1 SLC18A2 SLC2A1 SLC7A11 SPON1 SVIL TENT5A TMEM255B

Column: pgen.1008601.s013.xlsx-Up__E2__NUP_EndoI_Endo_IV-Unnamed_2
Genes (27): ABLIM3 ADRA2C EMILIN2 FGF10 GFRA2 GPAT4 HOMER1 IGFBP4 KAT6B LAMA4 MAN1C1 PALLD PCDH19 PCSK5 PLD1 POLR1F PTCH1 RALA RHOB SLC7A8 SMOX SPSB1 SPTLC2 SPTSSA SULF2 TACC1 TMEM37

Column: pgen.1008601.s013.xlsx-Up__E2__NUP_EndoI_Endo_IV-Unnamed_3
Genes (13): ANOS1 ARL4C CADM1 CCBE1 CD34 CD68 CTSD IRS1 NPC1 PLIN2 PLTP SLC47A1 ULK4

Column: pgen.1008601.s013.xlsx-Up__E2__NUP_EndoI_Endo_IV-Unnamed_4
Genes (5): CDKL1 FABP3 MOSPD1 PLPP3 SOD2

Column: pgen.1008601.s013.xlsx-Up__E2__NUP_EndoI_Endo_IV-Unnamed_5
Genes (13): ACSL1 AFF3 AR FMN1 GREB1L LAMA3 LONRF2 MAF MRGPRF SDK1 SPARCL1 ST6GALNAC2 TFRC

Column: pgen.1008601.s013.xlsx-Up__E2__NUP_EndoI_Endo_IV-Unnamed_6
Genes (41): ACER3 ADAMTS19 ADAMTS9 AFAP1L2 ASCC3 ASPN BMERB1 BMP2 CDH4 CPXM1 CPZ EEIG1 GREB1 GUCY1A2 IGF1 IL17RB IL1R1 INPP4B ISOC1 JMY KLF4 LCP1 LIN7A LOXL4 MYLIP NEFM NRG1 OSBPL3 PAPSS2 PGR PRICKLE2 PRLR PXK RAB31 SEMA6A SLC35F6 SNCA SNCAIP TMEM120B TMOD1 TSKU

Column: pgen.1008601.s013.xlsx-Up__E2__NUP_EndoI_Endo_IV-Unnamed_7
Genes (5): GUCY1B1 OSR2 SELENOP TNXB ZNF704

Column: pgen.1008601.s013.xlsx-Up__E2__NUP_EndoI_Endo_IV-Unnamed_8
Genes (11): CCDC74A CXCL12 GABRE HOXD10 IFITM1 KRT19 MBNL2 MGP MITF MX1 SLC40A1

Column: pgen.1008601.s013.xlsx-Down_E2_NUP_Endo_I_Endo_IV-Unnamed_1
Genes (37): AASS ABCA9 ANGPT1 APCDD1 ARHGAP18 C8orf34 CASP1 CCN2 CD200 CHODL CSRNP3 ENTPD1 ETV1 FMO4 GAB1 GBP2 GRIA1 IL7 IQGAP2 KITLG LAMA2 LYPD1 MGAT5 MOXD1 MYLK NCKAP5 NDNF PID1 PTCHD4 RASGRF2 RASL11A RCAN2 SOX6 SULF1 SVEP1 THBS1 THRB

Column: pgen.1008601.s013.xlsx-Down_E2_NUP_Endo_I_Endo_IV-Unnamed_3
Genes (10): ATP2B1 CALB2 DUSP6 F2RL2 FMO2 GBP4 IL6 ITGBL1 PTN TGFB2

Column: pgen.1008601.s013.xlsx-Down_E2_NUP_Endo_I_Endo_IV-Unnamed_4
Genes (15): CCL2 EDNRA FLT1 FRY LMO7 MEST NCAM1 NUAK1 RGS4 RGS5 SERPINE1 SERTAD4 SLC14A1 TNFSF18 TNFSF4

Column: pgen.1008601.s013.xlsx-Down_E2_NUP_Endo_I_Endo_IV-Unnamed_5
Genes (15): ACKR4 CENPK CENPN DKK1 HTR1D IGFBP5 KCNH1 LRRC17 NAV3 RASSF2 RGMB S100A10 SLC20A1 TYMS UBE2C

Column: pgen.1008601.s013.xlsx-UP_P4_NUP_Endo_I_Endo_IV-Unnamed_1
Genes (47): ADCY1 ADRA2C APOD ASPN CD68 CERS6 CRISPLD2 CRYAB DKK1 ELMO1 ENPP1 FBXO32 FKBP5 GLUL GPRC5B GPX3 GRIA1 IGFBP1 IMPA2 IRS2 LCP1 LPAR1 LPL MAOB MAP3K4 MEDAG MOB3B MYOCD NLGN4X OSGIN2 PAPPA PWWP3B RETREG1 RORB SLC40A1 SLC7A8 SNCA SOD2 SORBS1 SPSB1 ST6GALNAC2 STMN2 TGFB2 THBD THSD7A TMEM37 ZBTB16

Column: pgen.1008601.s013.xlsx-UP_P4_NUP_Endo_I_Endo_IV-Unnamed_2
Genes (50): ABCC9 ACSL1 ADAMTS1 ADAMTS2 ADAMTS5 AHNAK2 ARRDC4 C1QTNF6 CCDC102B CTSB DPP4 DSEL EFHD1 EMILIN2 EPS8 GALNT15 GLB1L2 HOMER1 HTRA1 INSR KLF6 MAP1B MAP3K5 MCC MFGE8 MGST1 NFIL3 NID1 NNMT NPR1 OLFML2B PCBP3 PCDH19 PEMT PGRMC2 PIK3R1 PLIN2 PMP22 PPP1CB RPS6KA2 SERPINE1 SESTD1 SLC41A2 SPON2 SRPX SST TSKU TXNIP ULK4 UPP1

Column: pgen.1008601.s013.xlsx-UP_P4_NUP_Endo_I_Endo_IV-Unnamed_3
Genes (6): CORIN CPM EFEMP1 ITGBL1 SPDYA UST

Column: pgen.1008601.s013.xlsx-UP_P4_NUP_Endo_I_Endo_IV-Unnamed_5
Genes (6): ABI3BP DEPP1 IGF1 IL1R1 SPARCL1 TLR4

Column: pgen.1008601.s013.xlsx-Down_P4_NUP_Endo_I_Endo_IV-Unnamed_1
Genes (42): ABCA9 ACKR4 AMIGO2 ATXN7L1 BDNF CCDC14 CCL2 CXCL12 EDNRA ENC1 ETV1 F2RL2 FJX1 FMO4 FRY FZD7 GBP2 HPSE2 MMP16 MOXD1 MYO1B PGRMC1 PLCB1 PLEKHG1 PLPP1 PPP1R3C PTPRD PTPRK RARRES2 RASSF2 ROBO2 SLC14A1 SMAD3 SNRK STARD13 STIM2 SVEP1 TENT5C TGFBI TNFSF4 TRERF1 ZNF704

Column: pgen.1008601.s013.xlsx-Down_P4_NUP_Endo_I_Endo_IV-Unnamed_2
Genes (41): AASS ARHGAP29 ATP8B1 C4B CCDC80 CD200 CD34 CHODL CSRNP3 DACH1 DUSP6 FHOD3 GABRE GBP4 GUCY1B1 IL6 ITGA6 KRT19 LAMA4 LMO7 MEST MGAT5 MXRA5 NCAM2 NCKAP5 NDNF NLGN1 PDE5A PTCHD4 PTN RASGRF2 RGS4 RGS5 RIPOR2 SERTAD4 SFRP1 SULF1 SYTL5 TMEM130 TNFRSF19 TRIM22

Column: pgen.1008601.s013.xlsx-UP_E_P_NUP_Endo_1_EndoIV-Unnamed_1
Genes (49): ABTB2 ACTC1 ADAMTS9 ADCY1 ANOS1 APOO ATP13A3 B3GNT2 CADM1 CCDC167 CD83 CLEC2D CNKSR2 EOGT F3 GLB1L2 GMFG GPR155 HSD17B6 HTRA1 IFI6 IGFBP4 ITGA5 JMY KDR KIAA0040 LGR4 LMOD1 MCAM MCOLN1 NPR1 PCDH19 PGRMC2 PTS SERINC5 SLC2A1 SLC41A2 SMS SNX10 SPON2 TGFB2 TLN2 TM4SF1 TSPAN12 TSPAN13 TUT7 UCP2 UPP1 WIPF1

Column: pgen.1008601.s013.xlsx-UP_E_P_NUP_Endo_1_EndoIV-Unnamed_2
Genes (51): ARHGAP42 C1QTNF1 CILP CPPED1 DAAM1 DNER DTNA ERO1A ERV3-1 FAM89A FAT4 FIG4 FMN1 GNA13 IFI35 JADE1 KCNB1 KIF13A KIF5A LARGE1 LEFTY2 LRRC8A LRRFIP1 MICAL1 MMP19 MORF4L2 MRAS MX1 MYL9 NAA20 NDP NID2 NKAIN1 NLN PAWR PDLIM1 PLOD3 PNP PPFIA1 PPFIBP1 RAB18 RALA SERPINE1 SESN1 SGTB SLC44A2 SUCO TAP1 TBC1D1 TRPV2 ZDHHC14

Column: pgen.1008601.s013.xlsx-UP_E_P_NUP_Endo_1_EndoIV-Unnamed_3
Genes (51): ADAMTSL4 ANPEP ATL1 BABAM2 BNIP3 CAB39L CD276 CD59 CFD CISH COL24A1 COLGALT1 CREB3L2 DDHD1 ERO1A FBXL3 GADD45G GK5 IL1R2 JMY KATNAL1 LGALS9C MORF4L2 MSN MT2A MYO1E P4HA3 PCBD1 PDE8A PLBD2 PLTP RAI2 RAPH1 SGCB SGPL1 SLC31A2 SMOX SNX24 SPTBN1 STK38L SVIL TEX2 TIMP4 TLE2 TRAK2 TSPAN13 TSPO TTPAL VAT1 WDR1 WIPI1

Column: pgen.1008601.s013.xlsx-UP_E_P_NUP_Endo_1_EndoIV-Unnamed_4
Genes (8): CEP15 DIAPH2 GCNT1 IRS1 MMD OSTM1 PARM1 TCEAL4

Column: pgen.1008601.s013.xlsx-UP_E_P_NUP_Endo_1_EndoIV-Unnamed_5
Genes (5): CDH4 GUCY1A2 INPP4B OTULINL ZEB1

Column: pgen.1008601.s013.xlsx-UP_E_P_NUP_Endo_1_EndoIV-Unnamed_6
Genes (36): ABLIM1 ADAMTS5 ARSB C1QTNF6 CTSB EFHD1 EMP2 FERMT2 FOSL2 FST GAB2 IGF1R IGFBP1 IGSF10 KIAA1217 LPL LRIG1 MAP1B MAP3K5 MCC NFE2L1 NNMT NR1D1 OSGIN2 PAPPA PGM2L1 PLCL1 PRKAB2 RBP1 RHOB RNF19A SAT1 SDK1 SYT1 TIMP3 UBASH3B

Column: pgen.1008601.s013.xlsx-UP_E_P_NUP_Endo_1_EndoIV-Unnamed_7
Genes (37): AKAP13 ALOX5AP ARHGAP42 ATP2B4 B4GALT5 BASP1 BMAL1 CHST7 CTSL DAPK1 DERL1 DISP1 DSEL EBF1 EMILIN2 EMP3 HIPK3 ID4 IGFBP3 KCNK6 LRPAP1 MATN2 MFSD6 MYADM PDPN PRDX4 PRXL2A PXYLP1 RHOU RNF182 ROR2 SEMA6A SFMBT2 SRD5A3 SULF2 TCEAL6 TPST1

Column: pgen.1008601.s013.xlsx-UP_E_P_NUP_Endo_1_EndoIV-Unnamed_8
Genes (43): ABHD5 ABI3BP ANG ANTXR2 CD68 CERS6 CPM CRISPLD2 CRYAB CXCR4 DEPP1 EFEMP1 ENDOD1 ENPP1 FBXO32 FKBP5 GALNT15 GPRC5B GPX3 GREB1 GRIA1 HSPA2 IGF1 IL1R1 IMPA2 LCP1 LPAR1 MAOB MGST1 MYOCD PRLR PWWP3B RETREG1 RORB SLC7A8 SPARCL1 SPSB1 ST6GALNAC2 STMN2 THBD THSD7A TMEM37 ULK4

Column: pgen.1008601.s013.xlsx-UP_E_P_NUP_Endo_1_EndoIV-Unnamed_9
Genes (44): ABLIM3 ACSL1 ADAMTS2 ADRA2C AHNAK2 APCDD1 ARRDC4 ASPN CNTN3 CORIN DKK1 DPP4 DPT ELMO1 GLUL HAND2 HOMER1 INSR IRS2 ITGB1BP1 ITPR1 KLF6 MAP3K4 MEDAG MOB3B NFIL3 NLGN4X OLFML2B PCBP3 PEMT PRICKLE2 PRUNE2 RAB31 RGS9 SESTD1 SLC29A1 SLC40A1 SLC66A3 SNCA SOD2 SRPX TSKU UST ZBTB16

Column: pgen.1008601.s013.xlsx-UP_E_P_NUP_Endo_1_EndoIV-Unnamed_10
Genes (43): ABCC9 ADAMTS1 APOD ARHGAP20 CD151 CFH EPS8 ETS2 EVA1C FBLN2 FOXO1 ITGBL1 LAMA2 LAMA3 LAMB1 LHFPL6 LMCD1 MFGE8 NID1 NPC1 NRG1 PGR PIK3R1 PLIN2 PLPP3 PMP22 PPP1R14A PPP1R3B PTGER2 RAP1B RAP2A RPS6KA2 SELENOP SH3PXD2B SLC35F6 SORBS1 SPTSSA SYTL4 TLR4 TMOD1 TSC22D3 TXNIP YBX3

Column: pgen.1008601.s013.xlsx-UP_E_P_NUP_Endo_1_EndoIV-Unnamed_11
Genes (27): ASAH1 AVPR1A BTBD3 C1orf21 CADPS2 CCBE1 CCDC102B CD109 CDKL1 ECM2 EEIG1 HSD17B11 LIN7A LY75-CD302 MBNL2 MGP MITF MME MYLIP OSR2 PLXNC1 POLR1F PPP1CB PXK RASL11A RSPO1 SLC12A2

Column: pgen.1008601.s013.xlsx-UP_E_P_NUP_Endo_1_EndoIV-Unnamed_12
Genes (32): ACER3 B3GNT5 CACNB2 CHSY3 CPZ FBLN1 GRN INPP5A IQCK JAK2 KALRN KLF4 LIPA LONRF1 MAF MCUR1 MDFIC PDGFRA PID1 RNF144A SAMHD1 SERPINF1 STARD5 TCEAL1 TGFBR2 TGFBR3 TMBIM1 TMEM14A TRPC4 UGP2 VGLL3 ZDHHC7

Column: pgen.1008601.s013.xlsx-UP_E_P_NUP_Endo_1_EndoIV-Unnamed_13
Genes (33): AP1S2 ARHGAP28 C1R CEBPD CEP126 CHCHD7 CHPT1 CPXM1 DMAC2L DUSP22 DUSP3 ENOX2 F10 GHR GLB1 GSR HS3ST3B1 IFNGR1 JAM3 MRPS28 MTR NIPAL2 ORMDL2 PDCD4 PDE7B PLD1 RASAL2 SDC2 TMEM64 TWIST1 WT1 XYLT1 ZNF438

Column: pgen.1008601.s013.xlsx-Down_E_P_NUP_Endo_I_EndoIV-Unnamed_1
Genes (44): AADAT ARHGAP28 ARL15 BDKRB2 BEX2 C4B CA11 CACNA1C CHST1 CXCL12 EPAS1 EPB41L2 FAM135A FAM171B FHL2 GSTM4 GUCY1B1 HEG1 HMGCS1 HYCC1 IFIT2 IL17RD MFAP4 NARS2 NDNF OXR1 PIP4K2A PLPP1 PRKCA PSIP1 RPL15 RSPO3 SACS SMAD1 SNRK SNRPN TBL1XR1 TCN2 TGFB3 TRANK1 TSHZ1 VPS37A WLS ZNF462

Column: pgen.1008601.s013.xlsx-Down_E_P_NUP_Endo_I_EndoIV-Unnamed_2
Genes (44): ANGPT1 APOL1 ARHGAP26 ATXN7L1 BDNF COL12A1 CRABP2 DRAM1 EFNB2 ESR1 FABP3 FMN2 FMO2 FMO4 FUT8 GAB1 GREM2 IQGAP2 ITGA6 LDB2 MYLK NLGN1 PCDH18 PDE5A PEAK1 PRRX1 RECK RIPOR2 ROR1 SDC4 SLC25A37 SMARCA2 SSX2IP STIM2 SVEP1 SYDE2 SYPL2 TANC1 THRB TMEM26 TNXB TRERF1 UBA7 ZNF436

Column: pgen.1008601.s013.xlsx-Down_E_P_NUP_Endo_I_EndoIV-Unnamed_3
Genes (6): AASS CCDC80 CD34 HPSE2 LAMA4 PTPRD

Column: pgen.1008601.s013.xlsx-Down_E_P_NUP_Endo_I_EndoIV-Unnamed_5
Genes (35): ABCA9 AJUBA BTN3A3 CASP1 CCND1 CHODL DNMBP ETV5 FIGN FRMD6 FZD7 GDF15 GREM1 LIMA1 MCM7 MCTP1 MMP16 PELI1 PLCB1 PTPRK PYROXD2 SATB1 SGIP1 SIPA1L1 SMAD3 TCF4 TENM4 TFAP2A TRIB2 TRIM22 TSPYL2 WEE1 ZMAT3 ZNF483 ZNF711

Column: pgen.1008601.s013.xlsx-Down_E_P_NUP_Endo_I_EndoIV-Unnamed_6
Genes (32): AMIGO2 ARHGAP18 ATP2B1 ATP8B1 CCDC14 CCL2 ENC1 FRY GALNT5 GLT8D2 GPR39 KRT18 KRTAP1-5 LIMCH1 LOXL4 LYPD1 MGAT5 MYO1B PIK3R3 PLEKHG1 PLK2 PTCHD4 RASSF2 ROBO2 SFRP1 SLC14A1 SULF1 SYTL5 TENT5C TMEM130 TYMS UGCG

Column: pgen.1008601.s013.xlsx-Down_E_P_NUP_Endo_I_EndoIV-Unnamed_7
Genes (32): ACKR4 ARHGAP29 CD200 CSRNP3 DACH1 DUSP6 EDNRA ETV1 F2RL2 FHOD3 FJX1 GABRE GBP2 GBP4 IL6 KRT19 LMO7 MEST MOXD1 MXRA5 NCAM2 NCKAP5 PGRMC1 PPP1R3C PTN RARRES2 RASGRF2 RGS4 RGS5 SERTAD4 TGFBI TNFRSF19

Column: pgen.1008601.s013.xlsx-Down_E_P_NUP_Endo_I_EndoIV-Unnamed_8
Genes (10): EDN1 HMCN1 HTR1D IGFBP5 LRRC17 PLCH1 RCAN2 STARD13 TNFSF18 TNFSF4

Column: pgen.1008601.s013.xlsx-Down_E_P_NUP_Endo_I_EndoIV-Unnamed_9
Genes (40): ALDH1B1 C1QTNF7 CALB2 CCN2 CENPK CFAP44 CPA4 CUL4B DENND2A DLC1 DOCK9 ETV4 FRMD4A HMGA2 IER3 ITGA3 KCNA3 KCNH1 KRT8 LTBP2 MAP3K7CL MSI2 NAV3 NQO1 NUAK1 PDE10A PGM5 PRICKLE1 RAI14 RGMB SLC20A1 SLC7A11 SMURF2 SOX6 STC1 STRA6 TNFSF15 UBE2C VEGFA WWC2

Column: pgen.1008601.s016.xlsx-E2_neg_rho_Gain-Unnamed_2; pgen.1008601.s016.xlsx-E2_neg_rho_Gain-Unnamed_10
Caption: S11–**S13**  Association of differentially methylated (DM) loci with differentially expressed (DE) genes in stage IV eSF (Endo IV) for all hormone treatments (E2, P4, E2+P4) vs. vehicle, based on positive or negative association (positive/negative rho) and gain and loss of methylation (gain/loss).(XLSX)  Click here for additional data file
Genes (53): ACVR2A ASZ1 BLTP1 CADM2 CAMK4 CAPS2 CDH18 CHD9 CHIC2 CNTNAP2 COL10A1 COL11A1 CSMD1 CSMD3 CUL4B DIXDC1 DKK1 DMD DMXL1 DSG4 EFR3A ERBB4 FLOT1 GRM8 HOATZ HTR2C IFT172 JMJD1C KATNAL1 KCNJ1 KLK10 KRT71 MED12L MPP7 NDFIP2 OGT OR13A1 PARP8 PDE4D PTPRD RAPGEF2 SFR1 SLC4A4 SLF2 STATH TFAP2D VPS13B VPS13C WWOX ZBTB20 ZNF235 ZNF556 ZSWIM5

Column: pgen.1008601.s016.xlsx-E2_neg_rho_Loss-Unnamed_2; pgen.1008601.s016.xlsx-E2_neg_rho_Loss-Unnamed_10
Genes (15): ADGRB1 AQR ATG2B EGFR GPR137B GRAMD4 HLA-E PTPRN2 RRBP1 SEMA5A TMPRSS2 TNK2 TUBGCP3 WNT5B ZC3H3

Column: pgen.1008601.s016.xlsx-E2_neg_rho_Loss-Unnamed_4
Genes (9): ADGRB1 AQR ATG2B GPR137B GRAMD4 HLA-E SEMA5A TUBGCP3 ZC3H3

Column: pgen.1008601.s016.xlsx-E2_Pos_rho_Gain-Unnamed_2; pgen.1008601.s016.xlsx-E2_Pos_rho_Gain-Unnamed_10
Genes (48): AEBP2 AGTPBP1 ASZ1 BLTP1 CDH18 CENPW CHD9 COL11A1 CSMD1 CSMD3 DHRS9 DLG2 DMXL1 DSG4 EEA1 EIF4A2 EPB41L5 EPHX2 FOXP2 GLCCI1 GRM8 HFM1 IFT172 IQCB1 ITPR2 LRPAP1 MAGED1 MED12L MPP7 NMUR2 NRXN1 OR4A15 OR4A16 PDE4D PTPRD PTPRN2 RALYL RTL8A SERPINI2 SGCE SLC2A13 SPG7 STATH STK36 TFAP2D VPS13B VPS13C WWOX

Column: pgen.1008601.s016.xlsx-E2_Pos_rho_Loss-Unnamed_2; pgen.1008601.s016.xlsx-E2_Pos_rho_Loss-Unnamed_10
Genes (16): ADGRB1 CCDC85C DLG2 GPC3 IGF1R NFIX PCDHGA2 PTPRN2 RRBP1 SMCO1 SPECC1L ST7L TRAF3 TUBGCP3 U2AF1 YAP1

Column: pgen.1008601.s016.xlsx-P4_neg_rho_gain-Unnamed_2; pgen.1008601.s016.xlsx-P4_neg_rho_gain-Unnamed_10
Genes (36): ARSL ASAP1 C2CD5 CACNA2D1 CC2D2B CD84 CHL1 COL15A1 CORIN EHBP1 EHMT1 EPHX2 EZH2 FGFR1 FOXP2 GRIK2 INPP5F JMJD1C KANSL1L KCNA5 MCM10 MINDY2 NLRP9 PCDHGA3 PTPRK RB1 RFX6 SNX9 SRSF8 STK39 SUMF1 TM9SF4 USH2A VPS13C WDR72 ZEB1

Column: pgen.1008601.s016.xlsx-P4_neg_rho_gain-Unnamed_4
Genes (20): ARSL ASAP1 C2CD5 CACNA2D1 CC2D2B CD84 CHL1 COL15A1 CORIN EPHX2 JMJD1C KANSL1L NLRP9 RB1 RFX6 SNX9 SRSF8 STK39 TM9SF4 WDR72

Column: pgen.1008601.s016.xlsx-P4_neg_rho_Loss-Unnamed_2; pgen.1008601.s016.xlsx-P4_neg_rho_Loss-Unnamed_10
Genes (21): ANK1 APC2 AQR CHIC1 CNTN1 DNAAF5 DNAJA3 EGFR ICA1 JAKMIP3 KRT5 LDHD LMX1A MAP3K14 MORF4L1 PALM2AKAP2 PGLYRP1 POLH PSMA8 USP42 ZSWIM4

Column: pgen.1008601.s016.xlsx-P4_Pos_rho_gain-Unnamed_2; pgen.1008601.s016.xlsx-P4_Pos_rho_gain-Unnamed_10
Genes (31): ASAP1 C2CD5 CDKL4 COL12A1 EFR3A EHMT1 ESRRG GALNTL6 GRIK2 HFM1 INPP5F IQUB KIAA1217 LIN7C MPZL2 MTRR NEDD1 OLA1 OR4C46 PCDHGA1 PDK4 PPHLN1 PQBP1 PUS10 SENP5 SGCE TMEM132D TMEM184C UBE2D3 USH2A YTHDF3

Column: pgen.1008601.s016.xlsx-P4_Pos_rho_Loss-Unnamed_2; pgen.1008601.s016.xlsx-P4_Pos_rho_Loss-Unnamed_10
Genes (18): ADARB2 ANK1 APC2 AQR C7 CHIC1 GRB2 HOMER2 LDHD MAP3K14 PML RNF207 RNF212 SHANK3 TAX1BP1 TNNT3 TRAPPC9 TYRO3

Column: pgen.1008601.s016.xlsx-E2_P4_neg_rho_Gain-Unnamed_2; pgen.1008601.s016.xlsx-E2_P4_neg_rho_Gain-Unnamed_10
Genes (19): ARAP2 ARPP21 ATM CACNA1C CDH8 DAB1 DCAF12L2 FBN2 GALNTL6 NELL1 NONO OSBPL3 PCDH15 PTK2 RECK RIMBP2 SBSPON SC5D SYNPO2L

Column: pgen.1008601.s016.xlsx-E2_P4_neg_rho_Loss-Unnamed_2; pgen.1008601.s016.xlsx-E2_P4_neg_rho_Loss-Unnamed_10
Genes (38): ADAMTSL5 AFF3 ATP8B4 ATP9B C2 CCDC85C CNTNAP5 CUX1 DCBLD1 EXOG FKBP5 FNDC3B FOXP2 GULP1 IFT38 IGF1R ITGBL1 MAGI1 MAP3K3 MATK MED12L MET NAV2 PDE1A PDE4DIP PREPL PTK7 RBMXL2 RPTOR SH3KBP1 SPOCK3 TBC1D1 TEDC1 TMEM108 UST VPS35L VPS53 ZNF598
